Paper: PMC8601036
Source: Rummagene, which extracts columns of genes from supplementary tables. Genes are given as human symbols even where the study used another organism, and not in the table's order.

Column: v1.xml-Table_1-Antibody_abbreviations
Genes (10): BAX, C3, CCL11, CCL2, CFB, GAPDH, ICAM1, MDM2, MPO, PTEN

Column: v1.xml-Table_2-Gene_Symbol
Genes (17): ADAMDEC1, AREG, CCL11, CCL2, CD163, CLDN10, CTSL, DKK1, DPP4, F3, KRT8, LRRN4, MMP7, PIP, SERPINA3, SERPINE1, TNFRSF21

Column: v1.xml-Table_3-Gene_Symbol
Genes (14): CCDC190, COL6A6, ENPP6, HHIP, ITLN1, LEPR, MS4A15, NCKAP5, PHEX, PRKCE, PTGR1, SERPINB13, SLC6A4, TOX3
